Paper: PMC12875971
Gene lists read by software from the paper's tables and supplementary files (Rummagene). Names were converted to human gene symbols, whatever the organism studied; row order is not kept.

Column: fimmu-17-1694842.nxml-Table_1-m6A_regulator
Genes (6): YTHDF2, ALKBH5, METTL3, YTHDF1, HNRNPA2B1, RBM15
